Paper: PMC12809314
Gene lists read by software from the paper's tables and supplementary files (Rummagene). Names were converted to human gene symbols, whatever the organism studied; row order is not kept.

Column: ao5c07466.nxml-1-Batch_no
Genes (10): F2, F10, F11, F9, F7, F3, F12, ATP5PF, F5, F8
